Paper: PMC9500996
Gene lists read by software from the paper's tables and supplementary files (Rummagene). Names were converted to human gene symbols, whatever the organism studied; row order is not kept.

Column: nutrients-14-03707.nxml--Genes
Caption: the results were calculated by the 2−ΔΔCt method. The primer sequences are shown in **Table 3**  The primers used for quantitative real-time PCRGAPDHGPX1GPX4TLR4MYD88RIPK3RIPK1MLKLIL-6TNF-α
Genes (9): GPX1, TLR4, MLKL, RIPK1, GAPDH, IL6, RIPK3, MYD88, GPX4
